Gene lists read by software from the paper's tables and supplementary files (Rummagene). Names were converted to human gene symbols, whatever the organism studied; row order is not kept.

Genes (315): ACIN1 ACOT2 ACSL5 ACTB ACTG1 ACTG2 ACY1 AGFG2 AGPAT2 AGXT AIF1 AIP ANKRD7 ANKS1A ANXA9 APEX1 APOA1 APOC2 ARFGAP1 ARHGAP10 ARHGEF1 ARID1A ARL4D ASL ATOSB ATP5F1B BANF1 BCL7B BLOC1S1 BLVRB BSG C1QB C3 C8G CAPN1 CAPN5 CAPRIN1 CASP10 CCL15 CCR3 CCS CD4 CD99 CDK16 CEBPA CFB CGA CHMP1A CHRNA4 CLDN1 CLEC10A CLN3 CLTB CLU CNN1 COPS7B COPZ1 COPZ2 COX6B1 CPT2 CREG1 CRHBP CSF1 CSF1R CSK CSNK2B CST1 CST2 CST4 CST5 CTNND1 CTNS CTSB CTSW CUX2 CYBA CYP11A1 CYP27A1 CYP2C19 CYP4F11 DAZAP2 DBNL DCXR DLL4 DNA2 DRG2 ECM1 EDN3 EHHADH EIF4EBP1 EIF5B EIF6 ELMO1 EMD EPHB4 ERAL1 ERCC5 EXOC3 F9 FAAH FBP1 FCGRT FGB FGFR4 FKBP1A FOLR2 FPGS FTL FXYD1 GAA GAS6 GATA4 GCAT GET3 GFRA2 GGT1 GGT5 GLS2 GMPR GNB2 GPX2 H1-10 H2BC5 HAO2 HDAC5 HDHD3 HLA-B HLA-C HLA-G HNF4A HPD HPX HSD3B7 HSF4 HSP90AB1 IDH3G IFITM2 IGFBP4 IGSF8 ILK INHA IRF3 IRF9 ITGA5 ITIH4 KCNAB2 KCNK3 KHK KPNA1 KRT8 LAPTM4B LCAT LEMD1 LGALS3BP LMAN2 LMNA LMX1B LY6E MAL MAP1LC3A MAP3K3 MAPKBP1 MARCO MAZ MBL2 MCRS1 MED14 MEOX2 MEST MGAT1 MLF2 MLLT3 MOGAT2 MPP1 MPST MSLN MT1A MT1B MT1X MYH14 MYO18A NAPA NCOA4 NDUFC2 NDUFV1 NETO2 NFRKB NHERF2 NIPSNAP1 NME1 NOVA2 NR1H2 NR2F2 NUCB1 NUP210 ODF2 OS9 P4HB PAXBP1 PBXIP1 PEMT PFN1 PGLS PI4KB PIEZO1 PITRM1 PKD2 PKLR PKM PLCD1 PLD3 PLG PLXNB2 PON1 PPIF PPP1R1A PPP6C PRAME PRCP PRDX2 PRDX5 PRR3 PTK7 PTOV1 PTPA RAB24 RAB26 RAB8A RAMP3 RAP1B RBM15B RBMS3 RBP4 REEP6 RHOD RNASE4 RND2 RPL28 RRBP1 RRP9 SART1 SDC3 SERPINA1 SERPINA10 SERPINA3 SERPINF1 SERPINF2 SLC13A3 SLC1A4 SLC20A2 SLC22A7 SLC25A1 SLC25A13 SLC29A1 SLC2A2 SLC38A3 SLC39A7 SLC4A2 SLC6A12 SLC6A13 SLC6A16 SLC7A8 SMOC1 SNX17 SOCS5 SORBS3 SPINK2 SPRED2 SPTAN1 SRD5A1 STARD3 STC1 STK24 STRN4 STXBP2 SULT2A1 TAF10 TATDN2 TBL1X TCEA2 TEC TECR TGFBR2 TKTL1 TM7SF2 TMPRSS6 TNFSF10 TNK1 TNXB TOM1 TP53I3 TRAFD1 TREH TRIM21 TSPAN14 TTPA UBAP2 UBTF UQCRC1 UROS USP21 USP22 VAT1 VIPR1 VTN WDR45 YARS1 ZBTB10 ZBTB48 ZNF213 ZNF24 ZNF552 ZNF581 ZNHIT1 ZYX
Column: 1743-422X-3-98-S2.xls-Sheet1-Additional_file_2_Group_I_and_II_gene_names_for_Figure_3A
Caption: A cirrhotic samples versus more severe (CTP classes B and C) samples (Fig. 3A, **Additional file 2**)  Additional File 2"Goup I and II gene names for Figure 3A" The table list gene names for biological function groups in Figure 3A  Click here for file

Genes (174): ACTA2 ADAMTS1 ADAMTS4 ADCYAP1 ADGRG1 AKAP9 ALPK3 ANGPT1 ANXA2 ANXA3 ANXA5 ASPN ATP1A1 ATP1B3 ATP2A2 B3GALNT1 BATF BCL2A1 BRAP CCN1 CCN2 CCN4 CCNG2 CCT2 CD24 CD34 CD69 CFTR CLDN10 CNN3 COL10A1 COL4A3 COL4A4 COXFA4L3 CRYAB CTNND2 CXCL1 CXCL10 CXCL3 CXCL6 CYP1B1 CYTIP DDR1 DDX18 DEK DEPP1 DKK3 DLL1 DPYSL3 DTNA DUSP4 DYRK1A E2F3 EDNRA EMP1 EPCAM EPHA3 EPS8 F2RL1 F3 FABP4 FABP5 FAM107A FAM3C FBN1 FOXC1 FZD7 GEM GJA5 GPC3 GPR171 GPR183 GRIA2 HAND2 HOMER1 HSPA4 HSPB8 HSPG2 ID4 IER3 IL18 IL1B IL6 IL7R INSIG1 IRAK3 JAG1 JAM3 KCTD12 KIT KLF4 LAMA2 LAMB1 LGALS3 LHFPL6 LRRFIP1 MAML3 MAP1B MAP3K8 MARCHF6 MCL1 MEX3B MGP MMP7 MMP9 MPZL2 MTHFD2 MTREX MUC13 MYB MYNN NAMPT NEDD9 NIBAN1 NUP58 OGN OSMR PDGFA PDGFRA PDLIM3 PFKP PIK3R3 PLSCR1 PLXNC1 PMAIP1 PMP22 QPCT RAB33A RAPGEF5 RASL11B RGS1 RGS2 RHOH ROBO1 RORC RPL23 RPL9 RTN1 SCTR SEMA3C SFRP4 SLBP SLC2A3 SLC38A1 SLC4A7 SLIT2 SMOC2 SNAI1 SPARCL1 SRSF7 STAG2 STC2 STMN2 TAC1 TACSTD2 TAGLN TFF3 THBS2 TMEM165 TMPRSS3 TNFAIP3 TNFRSF10B TNFRSF17 TNFSF11 TNIK TRAF2 TSC22D3 TTN TUBA1A UBD UBR2 VCAN VCL VIM
Column: 1743-422X-3-98-S2.xls-Sheet1-Unnamed_1

Genes (214): ABLIM1 ACTG1 ADAMTS4 ADCY3 ADGRG1 ADPRS AHNAK ANKRD1 ANKRD10 ANXA2 ANXA3 APC2 ASB1 ATP10A ATP1A1 ATP1B3 BATF BCL2A1 BDKRB1 BDKRB2 BIN3 BRAP C1QTNF1 CACNB3 CBR3 CCL19 CCN1 CCN2 CCN4 CCN5 CCR6 CD19 CD2 CD3D CD3G CD40LG CD5 CD53 CD63 CD69 CDKN2A CEP170B CFTR CHIT1 CLDN10 COL16A1 COL5A1 COL6A2 COXFA4L3 CRYAB CTNND2 CXCL3 CXCL6 CXCL8 CYTIP DDR1 DERL3 DKK3 DLL1 DPT DPYSL3 DTNA DTX2 DUSP4 E2F3 EMP1 EPCAM EPS8L1 FABP4 FABP5 FAM107A FGFR1 FLNC FOXC1 FRZB FUS FXYD2 GABBR1 GATA6 GCNT3 GEM GFPT2 GJA5 GP1BB GPC3 GPR171 GPR183 GPRC5B GUCY2D HDAC11 HOMER1 HSPA12A HSPB8 HSPG2 IER3 IFI16 IL4I1 IL7R INPP4B ISG20 ITIH5 JAG1 JAM3 KLC1 KLF6 KRT15 KRT7 LAMA2 LAMC2 LASP1 LAYN LGALS3 LIMK2 LOXL2 LTB MAP2 MAP3K8 MAPK10 MC1R MELTF MEOX1 MGAT5 MGP MMP19 MMP7 MPP3 MTFP1 MTHFD2 MYB MYOC NEDD9 NELL2 NFATC1 NIBAN1 OSBPL3 OSMR PCBP4 PCLO PDE9A PDGFA PDLIM1 PDLIM3 PEA15 PFKFB3 PFKP PHLDA2 PIK3R3 PLAU PLEKHO1 PLK3 PLPP2 PLVAP PLXDC1 PMP22 PRB4 PRKCQ PTMA RAPGEF3 RASA3 RASGRP1 RASL11B RECQL4 RELB RGS1 RGS2 RGS4 RHOH ROR2 RRAD RUNX3 SCGN SEMA3F SHC1 SLAMF8 SLC12A7 SLC2A3 SLC38A1 SLC5A1 SLC5A11 SLC7A1 SLIT2 SMOC2 SNAI1 SPIB SPON1 SRPX2 STC2 TAC1 TACC1 TACSTD2 TAGLN TMEM165 TMEM8B TMPRSS3 TNFAIP3 TNFRSF10B TRAF2 TRIM11 TRIM45 TRIM69 TRPV6 TUBA1A UBD UBR2 VCAN VCL VIM WNK2 YBX3 YWHAH ZFP36 ZNF263 ZNF462 ZNF83
Column: 1743-422X-3-98-S3.xls-Sheet1-Additional_file_3_Group_I_and_II_gene_names_for_Figure_4
Caption: of 109 were highly up-regulated specifically in class A (Fig. 4, group II); see **Additional file 3**  Additional File 3"Group I and II gene names for Figure 4" The table lists gene names for groups differentiating cirrhosis class in Figure 4  Click here for file

Genes (92): ACOT2 ACTB ACTG1 AP3M1 APEX1 APOC2 APOE ARID1A ATP5F1B BLOC1S1 C3 CANX CD4 CEBPA CFB CHRNA4 CLDN1 CLN3 CLU CNN1 CSF1 CSNK2B CTNND1 CTSB CYP4F11 DAZAP2 ECM1 EIF5B ERCC5 FCGRT FOLR2 FTL FXYD1 G6PC1 GNB2 HDHD3 HNF4A HPD HPX IGFBP4 ITIH4 KCNK3 KDELR2 KHK KPNA1 LAPTM4B LCAT LMAN2 LY6E MAZ MBL2 MGAT1 MLLT3 MOGAT2 MPP1 MPST NIPSNAP1 PEMT PGLS PITRM1 PKD2 PPIF PRAME PRDX2 PTK7 PTOV1 RAB8A RBM15B RBP4 RRBP1 SDC3 SERPINA1 SLC13A3 SLC22A7 SLC25A1 SLC29A1 SLC38A3 SPINK2 SPRED2 STK24 TBL1X TEC TECR TKTL1 TM7SF2 UROS USP22 VIPR1 VTN ZBTB48 ZNF213 ZNF552
Column: 1743-422X-3-98-S3.xls-Sheet1-Unnamed_1

Genes (70): ABCG2 ABL1 BATF BCL2A1 CCL19 CCL21 CCL5 CCND1 CCND3 CCR6 CCR7 CD19 CD2 CD247 CD36 CD37 CD3D CD3E CD3G CD4 CD5 CD6 CD79A CD8A CD8B CDKN1A CFLAR CR2 DPP4 EGR1 ELF4 FCGR1A FCGR2B FUS ID2 IGF2R IL4R IRF1 IRF4 IRS2 ISG15 ITPKB KCNN4 LAT LCK LIF LTB LTBR MAF MVP NFATC1 NPY1R NT5E PIK3CD PIM1 PIM2 PRKCZ PTEN RAC2 RELB RUNX3 SH2D1A SMARCA4 SOCS3 SPIB STAT5A TNFSF10 VAV1 XRCC5 ZAP70
Column: 1743-422X-3-98-S1.xls-Sheet1-Additional_file_1_Genes_differentially_regulated_in_Figure_2B
Caption: indeed much more pronounced in HCV-infected liver samples than in ethanol-induced livers (Fig. 2B, **Additional file 1**)  Additional File 1"Genes differentially regulated in Figure Figure 2B" The table lists gene names for heat map shown in Figure 2B  Click here for file

Paper: PMC1676004
